Paper: PMC4482623 (part 9 of 41)
Source: Rummagene, which extracts columns of genes from supplementary tables. Genes are given as human symbols even where the study used another organism, and not in the table's order.

Column: pone.0130743.s008.xls-Top_20-Unnamed_2
Genes (1295): ABCF1 ABCG5 ABR ACIN1 ACLY ACTA2 ACTC1 ACTL6A ACTN1 ACTR1A ADCY3 ADD1 ADNP AEBP2 AFDN AGAP2 AGO2 AGPAT5 AHCTF1 AHI1 AIMP1 AIMP2 AJAP1 AKAP8 ALYREF ANAPC7 ANKRD17 ANLN ANP32B ANP32E ANXA1 ANXA2 ANXA5 ANXA7 AP2B1 AP2M1 APC APEX1 APLP2 APP APRT AQR AR ARC ARFGEF2 ARID1A ARID1B ARID3B ARID5B ARL2 ARVCF ASCC3 ASF1A ASH2L ATAD2 ATF2 ATF4 ATM ATP5F1C ATP5MK ATP5PB ATP6V1A ATR ATXN2 ATXN2L ATXN3 AURKB AXIN1 AXIN2 B4GALT1 BACE1 BAX BAZ1A BAZ1B BCL11B BCLAF1 BCOR BCR BMAL1 BMI1 BMP1 BMP2K BNC2 BOP1 BPTF BRAF BRCA1 BRCA2 BRD3 BRD4 BRD7 BRD8 BRMS1 BRWD1 BTRC BUB3 BYSL CABIN1 CACYBP CAD CAMK2A CAND1 CAND2 CAPN2 CAPZA2 CARM1 CASP8 CAV3 CBL CBLB CBR1 CBX1 CBX2 CBX4 CBX5 CBX7 CBX8 CC2D2A CCAR1 CCIN CCNB1 CCNC CCND1 CCNE1 CCT4 CCT5 CCT7 CD2AP CD2BP2 CD40 CDC5L CDCA5 CDH1 CDH15 CDH2 CDH23 CDH4 CDK6 CDKL5 CDKN1B CDX2 CEBPA CEBPB CEBPZ CELSR1 CEP290 CERS2 CFL1 CHD1 CHD3 CHD4 CHD5 CHD7 CHD8 CHMP1A CHRM1 CIAO1 CITED4 CLCNKB CLIC1 CLK3 CLTC CMAS CNGB1 CNOT3 CNP CNTN3 CNTRL COIL COPG1 COPS2 COPS3 COPS5 COPS8 COTL1 COX5A COX5B COX6A1 COX6B1 COX6C COX7A2 CPNE1 CPSF1 CPSF2 CPSF3 CPSF6 CREB1 CREBBP CRK CRNKL1 CRY1 CRYAB CSE1L CSF1R CSNK1A1 CSNK1D CSNK1E CSNK2A1 CSNK2A2 CSRP1 CSRP2 CTBP1 CTBP2 CTCF CTNNA1 CTNND1 CTR9 CTTN CUL3 CUL4B CUL7 CXXC5 CYC1 DAB1 DAP3 DBN1 DBNL DCAF1 DDB1 DDX1 DDX17 DDX18 DDX19A DDX21 DDX24 DDX27 DDX39A DDX3X DDX4 DDX41 DDX42 DDX47 DDX5 DDX50 DDX51 DDX52 DDX54 DDX56 DFFB DGKZ DHX15 DHX33 DHX36 DHX9 DIDO1 DIMT1 DIS3 DKC1 DKK1 DLG1 DLG2 DLG3 DLG4 DLGAP1 DMAP1 DMRT2 DNAJB6 DNAJC2 DNM2 DNMT1 DNMT3A DNMT3B DNMT3L DNTTIP1 DNTTIP2 DOC2B DPF2 DPY30 DSP DUSP1 DUSP3 DVL1 DVL2 DYNLL1 E2F1 E2F6 EBNA1BP2 EED EEF1A1 EEF1A2 EEF1D EFTUD2 EHMT1 EHMT2 EIF2S1 EIF3A EIF3E EIF3G EIF3K EIF3L EIF4A3 EIF4EBP1 EIF5A EIF6 ELAVL1 ELOC ELP1 EMD EMG1 EML3 ENPP1 ENPP2 ENY2 EP300 EP400 EPC1 EPN1 EPOR EPS15 EPS15L1 EPS8 ERBB2 ERCC3 ERCC8 ESRRA ESRRB ESRRG EWSR1 EXOC4 EXOSC10 EXOSC4 EXOSC6 EYA1 EZH1 EZH2 EZR FAF1 FANCD2 FBL FBXO11 FBXO32 FCF1 FEN1 FERMT2 FGD5 FHOD1 FIZ1 FLII FLNA FLNB FLNC FLT1 FMR1 FOLH1 FOS FOXP1 FOXP3 FOXP4 FRAS1 FRG1 FRZB FTO FTSJ3 FUBP3 FUS FXR1 FYN GAB2 GABBR2 GATA1 GATA3 GATA4 GATA6 GATAD2A GATAD2B GBP2 GEMIN7 GET3 GFAP GFI1B GLI1 GLI2 GLI3 GLUL GNAI2 GNL3 GNL3L GOLPH3 GPR63 GPX4 GRB2 GRHL2 GRIA2 GRIN1 GRIN2A GRIN2B GRIN2C GRIN2D GRM1 GRM5 GSC GSK3B GSN GSTP1 GTF2B GTF2E1 GTF2I GTF3C1 GTPBP4 H1-2 H1-4 H2AC20 H2AC21 H2AC25 H2AX H2BC14 H3-3A HADHA HCFC1 HCK HCLS1 HDAC1 HDAC2 HDAC3 HDAC7 HDAC9 HDGF HDLBP HELLS HELZ HERC2 HERPUD1 HIP1 HIRA HK1 HNRNPA0 HNRNPA1 HNRNPA2B1 HNRNPAB HNRNPC HNRNPD HNRNPF HNRNPH2 HNRNPK HNRNPL HNRNPLL HNRNPM HNRNPU HNRNPUL1 HNRNPUL2 HOMER2 HOOK2 HP1BP3 HRNR HSD17B12 HSP90B1 HSPA4 HSPA5 HSPA8 HSPB1 HSPH1 HTT HUWE1 HYOU1 IARS1 IDH3G IFT122 IGF2BP1 IGF2BP2 IGF2BP3 IK IKZF1 IKZF3 IKZF4 ILF2 ILF3 IMMT IMP3 IMP4 IMPA1 IMPDH2 INA INO80 INTS1 INTS3 INTS4 INTS7 INTS8 INVS IPO4 IPO5 IPO7 IPO9 IQCB1 IQGAP1 IRAK1 IRS2 ISG20L2 ITM2C ITPR1 ITSN1 JADE1 JAK2 JARID2 JDP2 JMJD1C JUN JUP KAT2B KAT5 KAT8 KCNA4 KCND2 KDM2B KDM6A KHDRBS1 KIF18B KIF20B KIF4A KIT KLF4 KLF5 KLHL17 KLHL4 KMT2B KMT2C KPNA1 KPNA3 KPNA4 KPNA6 KPNB1 KRR1 KRT1 KRT10 KRT13 KRT14 KRT15 KRT16 KRT17 KRT18 KRT2 KRT20 KRT33B KRT35 KRT5 KRT6A KRT6B KRT7 KRT73 KRT76 KRT77 KRT78 KRT79 KRT82 KRT86 KRT9 L3MBTL2 LACTB LAS1L LASP1 LBR LCK LEO1 LGALS1 LIG1 LIG3 LIMA1 LIN7C LMNB1 LPXN LRP1 LRP5 LRPPRC LRRTM4 LUC7L LUC7L2 LUC7L3 MAD1L1 MAD2L1 MAGOH MAK16 MAN1A2 MAP2K1 MAP2K2 MAP3K2 MAPK1 MAPK14 MAPK3 MAPKAPK2 MAPT MARK2 MATR3 MAX MBD2 MBD3 MBP MBTD1 MCM10 MCM2 MCM3 MCM4 MCM5 MCM6 MDC1 MDN1 MECP2 MED14 MED15 MED16 MED17 MED19 MED23 MED24 MED4 MEN1 MGA MITF MKI67 MKS1 MLLT10 MLLT3 MORC3 MORF4L1 MRE11 MRTO4 MSH2 MSH3 MSH6 MSL1 MSX2 MTA2 MTCH2 MTF2 MTREX MUC1 MVP MYBBP1A MYBPC2 MYC MYCBP2 MYH10 MYH9 MYL12B MYO15A MYO1C MYOD1 MYRIP MYSM1 NACA NACC1 NANOG NAP1L1 NAT10 NBR1 NCAPD2 NCAPD3 NCOA1 NCOA3 NCOA5 NCOR1 NCOR2 NCSTN NDC1 NDEL1 NDUFA10 NDUFA11 NDUFA12 NDUFA2 NDUFA5 NDUFA6 NDUFA8 NDUFA9 NDUFB10 NDUFB11 NDUFB3 NDUFB4 NDUFB5 NDUFB6 NDUFB7 NDUFB9 NDUFC2 NDUFS1 NDUFS2 NDUFS3 NDUFS4 NDUFS5 NDUFS7 NDUFS8 NDUFV1 NDUFV2 NEFL NEFM NEK9 NF2 NFATC1 NFE2 NFKB2 NFRKB NFYC NGLY1 NHP2 NIFK NIPBL NKRF NME1 NOC3L NOC4L NOL10 NOL11 NOL6 NOM1 NONO NOP10 NOP14 NOP2 NOP58 NOS1 NOTCH4 NOXA1 NPHP1 NPHP4 NPM1 NPM3 NR0B1 NR0B2 NR1H4 NRCAM NRIP1 NRM NSD1 NSD2 NSF NSUN2 NTRK2 NUB1 NUCLEOLIN NUFIP2 NUMA1 NUMB NUP107 NUP133 NUP155 NUP160 NUP188 NUP214 NUP62 NUP85 NUP88 NUP93 NUP98 NUSAP1 NVL NXF1 NXN OAS3 OASL OGT OLA1 OTX2 PABPC1 PABPC4 PAF1 PAK2 PARK7 PARP1 PATJ PATZ1 PAX3 PAX6 PBRM1 PCBP1 PCBP2 PCDH15 PCGF1 PCGF2 PCGF5 PCGF6 PCM1 PCNA PDCD11 PDE4D PDGFRB PDLIM1 PDS5A PDS5B PDX1 PEG3 PELP1 PER1 PES1 PEX1 PGAM1 PGAM2 PHC1 PHC2 PHF5A PIAS1 PICALM PIK3AP1 PIK3C2A PIK3R1 PIN1 PIP4K2C PKM PKNOX1 PLCB1 PLCB2 PLCG1 PLK1 PLRG1 PML PNN PNO1 POGZ POLD1 POLR2A POLR2B POLR2H POU5F1 PPAN PPHLN1 PPIE PPIG PPIL2 PPP1CA PPP1CB PPP1CC PPP1R10 PPP1R7 PPP1R9B PPP2CA PPP2CB PPP2R5A PPP2R5C PRC1 PRDX2 PRDX6 PRKAA1 PRKACA PRKACB PRKAG1 PRKAR1B PRKAR2B PRKCA PRKCB PRKDC PRMT1 PRMT5 PRNP PRP4K PRPF19 PRPF6 PRPF8 PRUNE1 PSIP1 PSMA1 PSMA2 PSMA5 PSMB5 PSMB6 PSMC1 PSMC2 PSMC4 PSME3 PSMG2 PSPC1 PTBP1 PTBP2 PTGES3 PTK2 PTK2B PTPN13 PTPN14 PTPRF PUF60 PWP2 PXN RAB3GAP1 RAC2 RACK1 RAD21 RAD23B RAD50 RAD51 RAF1 RAI14 RALA RALGPS1 RAN RANBP1 RANBP2 RANGAP1 RAP1A RAPGEF2 RARA RARS1 RASGRP1 RB1 RBBP4 RBBP7 RBL2 RBM14 RBM17 RBM19 RBM28 RBM39 RBM5 RBM8A RBMX RBMXL2 RCC2 RCL1 RCOR1 RCOR2 REL RELA RELB REST REXO2 RFC1 RFC2 RFC4 RFC5 RGS9 RHEB RHOC RIF1 RING1 RNF10 RNF111 RNF2 ROBO2 RPA1 RPA3 RPGRIP1L RPL10 RPL10A RPL14 RPL15 RPL17 RPL18 RPL18A RPL19 RPL21 RPL22 RPL23A RPL24 RPL27A RPL29 RPL3 RPL31 RPL32 RPL35 RPL36A RPL37A RPL4 RPL5 RPL8 RPLP0 RPLP1 RPLP2 RPN2 RPS11 RPS15 RPS15A RPS17 RPS20 RPS23 RPS24 RPS27 RPS3 RPS5 RPS6 RPS6KA1 RPS6KA3 RPS6KA4 RPSA RRBP1 RRP12 RRP15 RRP9 RRS1 RSL1D1 RTKN2 RTN4 RUNX1 RUNX2 RUVBL1 RUVBL2 RXRA RYBP S1PR1 SAC3D1 SAE1 SALL1 SALL3 SALL4 SAMM50 SAP130 SAP30BP SART1 SATB2 SCMH1 SEC13 SEC61A1 SEMA4F SENP3 SERBP1 SETDB1 SETX SF1 SF3A1 SF3A2 SF3A3 SF3B1 SF3B3 SFPQ SFRP1 SFRP2 SFRP4 SFRP5 SGF29 SGO2 SGPL1 SH2B2 SH3BP4 SH3KBP1 SHANK1 SHANK2 SHANK3 SHC1 SHOC2 SIN3A SIN3B SIRT1 SIRT6 SIX1 SKIL SLC1A3 SLC25A1 SLC25A10 SLC25A11 SLC25A12 SLC25A13 SLC25A3 SLC2A1 SLMAP SLTM SMAD1 SMAD2 SMAD3 SMAD4 SMARCA1 SMARCA2 SMARCA4 SMARCAD1 SMARCB1 SMARCC1 SMARCC2 SMARCD1 SMARCD3 SMARCE1 SMC1A SMC2 SMC3 SMC4 SMC5 SMCHD1 SMTN SMU1 SMURF1 SMYD1 SNCA SND1 SNRNP70 SNRPD1 SNRPD3 SNRPF SNRPG SNW1 SNX6 SOCS1 SON SOS1 SOX15 SOX2 SP1 SP3 SPI1 SQSTM1 SRC SRP19 SRP68 SRRM1 SRRT SSB SSBP3 SSRP1 STAG1 STAG2 STAP2 STAT1 STAT3 STAT5A STK38 STK4 STON2 STRAP STUB1 STX6 STXBP1 SUDS3 SUMO1 SUMO2 SUPT16H SUPT5H SUPT6H SUZ12 SVIL SYK SYMPK SYNCRIP SYTL3 TAF1 TAF15 TAF9 TAL1 TARDBP TBL1X TBL1XR1 TBL3 TBP TBX3 TBX5 TCERG1 TCF12 TCF3 TCOF1 TCP1 TCTN1 TEK TENT2 TET1 TET2 TEX10 TFAM TFDP1 TFIP11 TGFBR1 THOC5 THRA THRAP3 TIAL1 TIE1 TIMM50 TJP2 TLE1 TLL1 TMF1 TMPO TNFAIP3 TNFRSF11A TNPO1 TNPO3 TOMM22 TOMM40 TOP1 TOP2A TOPBP1 TOX2 TOX4 TPPP TPR TPT1 TPX2 TRAF6 TRERF1 TRIM24 TRIM25 TRIM27 TRIM28 TRIM33 TRIM35 TRIM63 TRIP12 TRRAP TSEN15 TSG101 TSR1 TTF2 TTYH2 TUBA1A TUBA1B TUBA4A TUBB TUBB2A TUBB3 TUBB6 TUBG1 TUBGCP2 TUT4 TXNL1 TYRO3 U2AF1 U2AF2 UBA2 UBC UBE2I UBE2N UBE2Z UBE3C UBE4B UBN2 UBP1 UBQLN1 UBR4 UBTF UCHL5 UFD1 UHRF1 UMPS UNC45A UPF1 UQCRB UQCRC1 UQCRC2 UQCRFS1 UQCRQ URB1 USP2 USP21 USP48 USP8 UTP18 UTP20 UTP6 VCP VDAC1 VDAC2 VEZF1 VIM VPS25 VPS35 VPS45 VPS72 VRK1 WAPL WDR12 WDR18 WDR3 WDR33 WDR35 WDR43 WDR5 WDR82 WIZ WNT1 WNT3 WNT3A WNT5A WNT7A WNT8A WTAP WWP2 XAB2 XPO1 XPO4 XPO5 XPO7 XPOT XRCC1 XRCC5 XRCC6 XRN2 YAP1 YBX1 YBX2 YEATS2 YEATS4 YLPM1 YWHAB YWHAE YWHAZ YY1 ZAP70 ZBTB10 ZBTB11 ZBTB16 ZBTB2 ZBTB33 ZBTB34 ZBTB43 ZC3HAV1 ZCCHC8 ZFHX3 ZFP42 ZFP91 ZFPM1 ZFR ZIC2 ZIC3 ZMYM2 ZNF219 ZSCAN10 ZW10

Column: pone.0130743.s008.xls-Top_20-Unnamed_3
Genes (1297): AATF ABCF1 ABRAXAS2 ACIN1 ACLY ACTB ACTL6A ACTL6B ACTN1 ACTN4 ADAR ADD1 ADD3 ADNP ADRM1 AEBP2 AFDN AGO2 AGPAT5 AHCTF1 AHR AIMP1 AIMP2 AKAP8 AKT1 ALX4 ALYREF ANAPC7 ANKRD17 ANKRD37 ANLN ANP32B ANP32E ANXA5 ANXA7 APC APEX1 APLF APLP2 APPL1 APRT AQP1 AQR AR ARFGAP2 ARHGAP35 ARID1A ARID1B ARID3B ARID5B ARL2 ASCC3 ASF1A ASH2L ATAD2 ATAD5 ATF2 ATF3 ATF4 ATM ATP6V0A1 ATR ATRX ATXN2 ATXN2L ATXN3 AURKA AURKB AXIN1 AXIN2 BAP1 BAX BAZ1A BAZ1B BCL10 BCL11B BCL2 BCL3 BCLAF1 BCOR BECN1 BIRC3 BMAL1 BMI1 BMP2K BNC2 BOP1 BPTF BRAF BRCA1 BRCA2 BRD3 BRD4 BRD7 BRD8 BRMS1 BRWD1 BTRC BUB1B BUB3 BYSL C1QBP CABIN1 CACNA1C CACYBP CAD CALR CAMK1 CAMK2D CAND1 CAND2 CAPN2 CARM1 CASP3 CASP8 CBL CBLB CBR1 CBX1 CBX2 CBX4 CBX5 CBX6 CBX7 CBX8 CCAR1 CCNB1 CCNC CCND1 CCND3 CCNE1 CCNG1 CCT2 CCT4 CCT5 CD2AP CD2BP2 CDC5L CDCA5 CDCA7L CDK4 CDK6 CDK9 CDKN1A CDKN1B CDX2 CEBPA CEBPB CEBPZ CENPQ CENPV CEP290 CERS2 CFL1 CHCHD3 CHD1 CHD1L CHD3 CHD4 CHD5 CHD7 CHD8 CHEK2 CHMP1A CIITA CITED4 CLIC1 CLK3 CLOCK CLP1 CMAS CNOT3 COIL COPG1 COPS2 COPS3 COPS5 COPS6 COPS8 COTL1 CPNE1 CPSF1 CPSF2 CPSF3 CPSF6 CREB1 CREB3L4 CREBBP CRNKL1 CRY1 CRY2 CSE1L CSNK1A1 CSNK1D CSNK1E CSNK2A1 CSNK2A2 CSNK2B CSRP1 CSRP2 CTBP1 CTBP2 CTCF CTNNB1 CTNND1 CTR9 CUL3 CUL4B CUL7 CXADR CXXC5 DAB2 DAP3 DCAF1 DDB1 DDX1 DDX17 DDX18 DDX19A DDX20 DDX21 DDX24 DDX27 DDX39A DDX3X DDX3Y DDX4 DDX41 DDX42 DDX47 DDX5 DDX50 DDX51 DDX52 DDX54 DDX56 DFFB DGKZ DHX15 DHX33 DHX36 DHX9 DIDO1 DIMT1 DIS3 DKC1 DLG1 DMAP1 DMRT2 DNAJA2 DNAJB11 DNAJB6 DNM2 DNMT1 DNMT3A DNMT3B DNMT3L DNTTIP1 DNTTIP2 DPF2 DPY30 DUSP1 DUSP3 DYNLL1 E2F1 E2F6 EBNA1BP2 EED EEF1A1 EEF1A2 EEF1D EFTUD2 EGFR EGR2 EHMT1 EHMT2 EID1 EIF2S1 EIF3A EIF3E EIF3G EIF3K EIF3L EIF4A3 EIF4EBP1 EIF5A EIF6 ELAVL1 ELF1 ELF4 ELOC ELP1 EMD EMG1 ENY2 EP300 EP400 EPC1 EPC2 EPN1 EPS15L1 ERBB2 ERCC3 ERCC8 ERG ESR1 ESRRA ESRRB ESRRG ETS1 ETS2 ETV3 EWSR1 EXOSC10 EXOSC4 EXOSC5 EXOSC6 EXOSC7 EYA1 EZH1 EZH2 EZR FAF1 FANCD2 FANCI FBL FBXO11 FBXO32 FBXW7 FCF1 FEN1 FERMT2 FIZ1 FLII FLNA FLT1 FLT3 FMR1 FOS FOSB FOXO3 FOXP1 FOXP3 FOXP4 FRG1 FTO FTSJ3 FUBP3 FUS FXR1 FYB1 FYN G3BP1 GADD45B GATA1 GATA3 GATA4 GATA6 GATAD2A GATAD2B GBP2 GCH1 GEMIN7 GET3 GFI1B GHR GLI1 GLI2 GLI3 GNAI2 GNL2 GNL3 GNL3L GOLPH3 GPS1 GPX4 GRB2 GRHL2 GSC GSK3B GSTP1 GTF2B GTF2E1 GTF2E2 GTF2I GTF3C1 GTF3C2 GTF3C5 GTPBP4 H1-2 H1-4 H2AC20 H2AC21 H2AC25 H2AX H2BC14 H3-3A HADHA HCFC1 HDAC1 HDAC2 HDAC3 HDAC5 HDAC6 HDAC7 HDAC9 HDGF HDLBP HEATR1 HELLS HELZ HERC2 HIF1A HIP1 HIRA HMG20A HMG20B HMGB2 HNF1B HNRNPA0 HNRNPA1 HNRNPA2B1 HNRNPAB HNRNPC HNRNPD HNRNPF HNRNPH1 HNRNPH2 HNRNPK HNRNPL HNRNPLL HNRNPM HNRNPU HNRNPUL1 HNRNPUL2 HOXA2 HOXC4 HP1BP3 HSPA1B HSPA2 HSPA4 HSPA5 HSPA8 HSPA9 HSPB1 HSPH1 HTT HUWE1 IARS1 ID2 IDH3G IFRD1 IGF2BP1 IGF2BP2 IGF2BP3 IGHMBP2 IK IKBKB IKBKG IKZF1 IKZF3 IKZF4 ILF2 ILF3 IMP3 IMP4 IMPA1 IMPDH2 INO80 INO80E INTS1 INTS10 INTS3 INTS4 INTS6 INTS7 INTS8 INVS IPO4 IPO5 IPO7 IPO9 IQGAP1 IRAK1 IRF1 IRF5 IRF7 IRF8 IRS1 ISG20L2 ITCH ITPR1 ITPR3 JADE1 JAK2 JARID2 JDP2 JMJD1C JUN JUNB KAT2A KAT2B KAT5 KAT8 KDM2B KDM6A KEAP1 KIF18B KIF20B KIF2C KIF4A KIT KLF10 KLF13 KLF2 KLF4 KLF5 KLF6 KMT2B KMT2C KNTC1 KPNA1 KPNA3 KPNA4 KPNA6 KPNB1 KRR1 KRT18 KRT8 L3MBTL2 LAS1L LAT LBR LDB1 LEF1 LEO1 LGALS1 LIG1 LIG3 LIN54 LMNA LMNB1 LPXN LRPPRC LRRC59 LUC7L LUC7L2 LUC7L3 LYAR LYN MAD1L1 MAD2L1 MAD2L2 MAGOH MAK16 MAN1A2 MAP2K1 MAP2K2 MAP2K7 MAP3K2 MAP3K7 MAPK1 MAPK3 MAPKAPK2 MAPT MARK2 MATR3 MAX MBD2 MBD3 MBNL1 MBP MBTD1 MC4R MCL1 MCM10 MCM2 MCM3 MCM4 MCM5 MCM6 MCM7 MDC1 MDH2 MDM2 MDM4 MDN1 MECP2 MED1 MED14 MED15 MED16 MED17 MED19 MED23 MED24 MED4 MEN1 MGA MGST3 MIB1 MIS12 MITF MKI67 MLLT1 MLLT10 MLLT3 MLXIPL MMS19 MNT MORC3 MORF4L1 MPHOSPH10 MRE11 MRTO4 MSH2 MSH3 MSH6 MSL1 MSX2 MTA1 MTA2 MTDH MTF2 MTREX MVP MYB MYBBP1A MYC MYCBP2 MYCN MYH9 MYO1C MYO6 MYOD1 MYOG MYSM1 NACA NACC1 NANOG NAP1L1 NAT10 NBN NCAPD2 NCAPD3 NCAPG2 NCAPH2 NCOA1 NCOA2 NCOA3 NCOA5 NCOA6 NCOR1 NCOR2 NDC1 NDC80 NDN NDUFA13 NEDD4 NEIL2 NEK9 NF1 NFATC1 NFATC2 NFE2 NFE2L2 NFKB1 NFKB2 NFKBIA NFRKB NFYC NGFR NGLY1 NHP2 NIBAN1 NIFK NIPBL NKRF NKX2-1 NKX2-5 NKX3-2 NME1 NOC3L NOC4L NOL10 NOL11 NOL12 NOL6 NOM1 NONO NOP10 NOP14 NOP2 NOP53 NOP58 NOS2 NOSIP NOTCH1 NPLOC4 NPM1 NPM2 NPM3 NR0B1 NR0B2 NR1H3 NR1H4 NR3C1 NR3C2 NR5A1 NR6A1 NRIP1 NRM NSD1 NSD2 NSD3 NSUN2 NUB1 NUCLEOLIN NUDC NUFIP2 NUMA1 NUMB NUP107 NUP133 NUP155 NUP160 NUP188 NUP214 NUP62 NUP85 NUP88 NUP93 NUP98 NUSAP1 NVL NXF1 NXN OAS3 OASL OGT OLA1 OTX2 PABPC1 PABPC4 PAF1 PAK2 PALLD PARD6A PARK7 PARP1 PARP2 PATZ1 PAX3 PAX6 PAX7 PAXIP1 PBRM1 PCBD1 PCBP1 PCBP2 PCGF1 PCGF2 PCGF3 PCGF5 PCGF6 PCM1 PCNA PDC PDCD11 PDCD4 PDGFRA PDGFRB PDLIM1 PDS5A PDS5B PDX1 PEG3 PELI1 PELP1 PER1 PES1 PEX1 PFN1 PGAM2 PHB2 PHC1 PHC2 PHF12 PHF20 PHF21A PHF5A PIAS1 PIAS3 PICALM PIK3C2A PIK3R1 PIN1 PIP4K2C PKM PKNOX1 PLCB1 PLK1 PLRG1 PML PNN PNO1 POGZ POLD1 POLI POLK POLR1A POLR2A POLR2B POLR2H POU5F1 PPAN PPARA PPARG PPARGC1A PPHLN1 PPIE PPIG PPIL2 PPP1CA PPP1CB PPP1CC PPP1R10 PPP1R7 PPP1R9B PPP2CA PPP2CB PPP2R5A PPP2R5C PRDM16 PRDX1 PRKAA1 PRKACB PRKAG1 PRKCD PRKCI PRKCZ PRKDC PRMT1 PRMT5 PRNP PRP4K PRPF19 PRPF6 PRPF8 PRUNE1 PSIP1 PSMA1 PSMA2 PSMA5 PSMA6 PSMA7 PSMB2 PSMB3 PSMB4 PSMB5 PSMB6 PSMC1 PSMC2 PSMC3 PSMC4 PSMC6 PSME3 PSMG2 PSPC1 PTBP1 PTBP2 PTBP3 PTEN PTGES3 PTK2 PTK2B PTPN14 PUF60 PURA PWP2 RAB3GAP1 RAC2 RACK1 RAD21 RAD23B RAD50 RAD51 RAG1 RAI14 RAN RANBP2 RANGAP1 RARA RARS1 RAVER1 RB1 RBBP4 RBBP7 RBL2 RBM14 RBM15 RBM17 RBM19 RBM28 RBM34 RBM39 RBM5 RBM8A RBMX RBMXL2 RCC2 RCL1 RCOR1 RCOR2 REL RELA RELB RERE REST REV1 REXO2 REXO4 RFC1 RFC2 RFC4 RFC5 RFX1 RHEB RHOA RHOC RIF1 RING1 RNF10 RNF111 RNF14 RNF2 RNPC3 RORC RPA1 RPA3 RPL10 RPL23 RPL23A RPL3 RPL4 RPL5 RPL6 RPL9 RPLP0 RPN2 RPS10 RPS14 RPS19BP1 RPS24 RPS25 RPS27 RPS3 RPS3A RPS6KA1 RPS6KA3 RPS6KA4 RPS6KA5 RPS7 RPS9 RPSA RRM2 RRP12 RRP15 RRP1B RRP9 RRS1 RSBN1 RSL1D1 RTN4 RUNX1 RUNX2 RUVBL1 RUVBL2 RXRA RXRB RYBP RYK SAE1 SALL1 SALL3 SALL4 SAP130 SAP30BP SART1 SASH3 SATB2 SCMH1 SEC13 SENP2 SENP3 SERBP1 SERTAD1 SET SETDB1 SETX SF1 SF3A1 SF3A2 SF3A3 SF3B1 SF3B2 SF3B3 SFN SFPQ SGF29 SGO2 SH3BP4 SHC1 SHOC2 SHPRH SIAH2 SIN3A SIN3B SIRT1 SIRT6 SIRT7 SIX1 SKI SKIL SLC25A10 SLC25A22 SLC2A1 SLTM SLU7 SMAD1 SMAD2 SMAD3 SMAD4 SMAD7 SMARCA1 SMARCA2 SMARCA4 SMARCAD1 SMARCB1 SMARCC1 SMARCC2 SMARCD1 SMARCD3 SMARCE1 SMC1A SMC2 SMC3 SMC4 SMC5 SMCHD1 SMN1 SMU1 SMURF1 SMYD1 SNAI1 SNCA SNCAIP SND1 SNRNP70 SNRPA SNRPD1 SNRPD2 SNRPD3 SNRPF SNRPG SNW1 SNX6 SOCS1 SOD1 SON SOX10 SOX15 SOX2 SP1 SP110 SP2 SP3 SPI1 SQSTM1 SRC SRP19 SRP68 SRP72 SRRM1 SRRM2 SRRT SRY SS18L1 SSB SSBP3 SSRP1 STAG1 STAG2 STAM2 STAT1 STAT3 STAT5A STK11 STK38 STK4 STON2 STRAP STRBP STUB1 SUB1 SUDS3 SUFU SUMO1 SUMO2 SUPT16H SUPT5H SUPT6H SUZ12 SVIL SYMPK SYNCRIP TAF1 TAF10 TAF15 TAF6 TAF6L TAF9 TAL1 TARDBP TBL1X TBL1XR1 TBL3 TBP TBX21 TBX3 TBX5 TBX6 TCERG1 TCF12 TCF21 TCF3 TCF4 TCF7L2 TCOF1 TCP1 TDRD3 TENT2 TERT TET1 TET2 TEX10 TFDP1 TFIP11 THOC3 THOC5 THOC6 THRA THRAP3 THRB TIAL1 TIMM50 TJP2 TLE1 TLX3 TMF1 TMPO TNFAIP3 TNK2 TNPO1 TNPO3 TOP1 TOP2A TOP2B TOPBP1 TOX2 TOX4 TP53 TPR TPT1 TPX2 TRAF6 TRERF1 TRIM24 TRIM25 TRIM27 TRIM28 TRIM33 TRIM35 TRIM63 TRIM69 TRIP12 TRRAP TSEN15 TSG101 TSR1 TTF2 TTN TUBB TUBG1 TUBGCP2 TUT4 TXNL1 U2AF1 U2AF2 UBA2 UBC UBE2C UBE2I UBE2N UBE2Z UBE3C UBE4B UBN2 UBP1 UBQLN1 UBR4 UBTF UCHL1 UCHL5 UFD1 UHRF1 UIMC1 UMPS UNC45A UPF1 URB1 USP2 USP21 USP48 USP7 USP8 UTP14A UTP15 UTP18 UTP20 UTP3 UTP6 VCP VEZF1 VPS25 VPS36 VPS72 VRK1 WAC WAPL WDR12 WDR18 WDR3 WDR33 WDR43 WDR5 WDR75 WDR82 WIZ WRNIP1 WTAP WWP2 WWTR1 XAB2 XIAP XPO1 XPO4 XPO5 XPO7 XPOT XRCC1 XRCC5 XRCC6 XRN2 YAF2 YAP1 YBX1 YBX2 YEATS4 YLPM1 YWHAB YWHAZ YY1 ZBTB10 ZBTB11 ZBTB16 ZBTB2 ZBTB33 ZBTB34 ZBTB43 ZBTB9 ZC3HAV1 ZCCHC8 ZFHX3 ZFP42 ZFP91 ZFPM1 ZFR ZIC2 ZIC3 ZMYM2 ZNF148 ZNF219 ZNF292 ZNF638 ZSCAN10 ZW10

Column: pone.0130743.s008.xls-Top_20-Unnamed_4
Genes (1298): ABI1 ABL1 ABL2 ABRAXAS2 ABTB1 ACIN1 ACTB ACTL6A ACTN1 ACTN4 ACTR1A ACVR1 ADCY3 ADCY5 ADD1 ADNP ADRM1 AFDN AFF2 AGAP2 AHCTF1 AHI1 AHR AKAP8 AKT1 ALOX5 ALX4 ALYREF AMOTL1 ANAPC1 ANAPC2 ANAPC5 ANAPC7 ANKRD37 ANP32B AP2A2 AP2B1 AP2M1 APC APEX1 APLP2 APOE APP APPL1 AR ARHGAP35 ARHGEF2 ARID1A ARID1B ARID3A ARIH2 ARRB2 ASH2L ATAD5 ATF2 ATF3 ATF4 ATF7IP ATM ATN1 ATP1A1 ATP6V0A1 ATP6V1A ATR ATXN1 ATXN2 ATXN3 AURKA AURKB AXIN1 BACH1 BAP1 BARX2 BAX BAZ1A BCL10 BCL11B BCL2 BCL6 BCLAF1 BCOR BCR BIRC2 BIRC3 BMAL1 BMI1 BMPR2 BOP1 BPTF BRAF BRCA1 BRCA2 BRD7 BRD8 BTBD10 BTRC BUB1 BUB1B BUB3 CACNA1A CACNA1B CACNA1C CACNB3 CACYBP CAD CALCOCO1 CALD1 CAMK2A CAMK2D CAND1 CAND2 CAPN2 CAPZA1 CARM1 CASK CASP3 CATSPER1 CAV1 CAV3 CAVIN1 CBL CBLB CBX1 CBX2 CBX4 CBX5 CBX8 CCAR1 CCNA1 CCNA2 CCNB1 CCND1 CCND3 CCNE1 CCNG1 CCT2 CCT4 CCT5 CD2AP CD2BP2 CD40 CDC23 CDC27 CDC37 CDC40 CDC5L CDCA8 CDH1 CDH2 CDH23 CDK4 CDK6 CDKN1A CDKN1B CDON CDX1 CDX2 CEBPA CEBPB CEBPZ CEP152 CEP170 CEP290 CEP350 CEP43 CEP76 CERS2 CETN2 CFL1 CFTR CHCHD3 CHD4 CHD5 CHEK2 CIITA CISH CIT CITED2 CITED4 CKAP5 CLK3 CLOCK CLP1 CLTC CNOT3 CNOT7 CNOT8 COIL COPS2 COPS3 COPS4 COPS5 COPS6 COPS8 COTL1 CPNE1 CPSF1 CPSF2 CPSF6 CREB1 CREB3L4 CREBBP CRK CRNKL1 CROCC CRY1 CRY2 CRYAB CSDC2 CSE1L CSF1R CSK CSNK1A1 CSNK1E CSNK2A1 CSNK2A2 CSRP1 CTBP1 CTBP2 CTCF CTCFL CTNNA1 CTNNB1 CTNND1 CTTN CUL3 CUL4B CUL5 CXXC1 CYLD DAB1 DAB2 DAG1 DAXX DAZAP2 DBP DCTN1 DCTN2 DDB1 DDX1 DDX17 DDX19A DDX24 DDX4 DDX41 DDX47 DDX5 DDX51 DDX56 DFFB DGKZ DHX36 DHX9 DKK1 DLG1 DLG4 DLL1 DLX1 DLX2 DLX5 DMAP1 DMD DMRT2 DMRTC2 DNAJB6 DNM2 DNMT1 DNMT3A DNMT3B DNMT3L DPF2 DUSP3 DVL1 DVL2 DYNC1H1 DYNLL1 E2F1 EBNA1BP2 EDC4 EED EEF1A1 EEF1D EGFR EGR1 EGR2 EHMT1 EHMT2 EIF2S1 EIF3A EIF3E EIF3G EIF3L EIF4EBP1 EIF5A ELAVL1 ELF1 ELOA ELOB ELOC EMD EMX1 EMX2 EP300 EP400 EPAS1 EPC1 EPM2A EPS15 EPS15L1 ERBB2 ERCC3 ERCC8 ESPL1 ESR1 ESRRA ESRRB ESRRG ETS2 ETV6 EWSR1 EYA1 EYA3 EZH2 F11R FANCC FANCD2 FANCL FAS FBXO32 FBXW7 FCHO2 FEM1B FEN1 FGFR1 FHL2 FIZ1 FLNA FLNB FLOT1 FLT1 FMN1 FMR1 FOS FOXH1 FOXO1 FOXO3 FOXP1 FOXP3 FOXP4 FRG1 FRS2 FTSJ3 FUS FYB1 FYN FZR1 G3BP1 GADD45A GADD45B GATA1 GATA3 GATA4 GATA5 GATA6 GATAD2A GATAD2B GFI1B GHR GJA1 GLI1 GLI2 GLI3 GMEB2 GMNN GNA11 GNA13 GNAI2 GNB1 GNB2 GNL3 GPBP1 GPS1 GPS2 GRB2 GRIA1 GRIK1 GRIK2 GRIN1 GRIN2A GRIN2B GRK2 GSC GSK3B GSTP1 GTF2A1 GTF2A1L GTF2B GTF2E1 GTF2E2 GTF2H1 GTF2H2 GTF2I GTF3C1 GTF3C2 GTF3C5 GTF3C6 GTPBP4 H1-1 H1-2 H1-4 H2AC20 H2AC21 H2AC25 H2AX H2BC21 H3-3A HADHA HAND1 HAND2 HAUS1 HAUS4 HCFC1 HCK HCLS1 HDAC1 HDAC10 HDAC2 HDAC3 HDAC5 HDAC7 HELLS HELZ HERC2 HES1 HES6 HESX1 HHEX HIF1A HIPK2 HIRA HMGA2 HMGB2 HNF1A HNF1B HNF4G HNRNPA0 HNRNPA1 HNRNPA2B1 HNRNPAB HNRNPC HNRNPD HNRNPF HNRNPH1 HNRNPK HNRNPL HNRNPLL HNRNPM HNRNPU HOMER1 HOMER2 HOXA1 HOXA10 HOXA11 HOXA2 HOXA9 HOXB8 HOXC12 HOXC4 HOXC8 HOXD10 HOXD12 HOXD13 HP1BP3 HSF1 HSP90AB1 HSPA1B HSPA4 HSPA5 HSPA8 HSPA9 HSPB1 HSPH1 HTT HUWE1 ID1 ID2 ID3 IFRD1 IFT57 IFT88 IGF2BP3 IGHMBP2 IK IKBKB IKBKG IKZF1 ILF2 ILF3 IMP4 IMPDH2 INCENP INPPL1 INTS3 INVS IQCB1 IQGAP1 IRAK1 IRAK3 IRF4 IRF7 IRF8 IRF9 IRS1 ISG20L2 ISL2 ITCH ITGB1 ITPR1 ITPR3 ITSN1 IVNS1ABP JADE1 JAK1 JAK2 JARID2 JDP2 JUN JUNB JUP KAT2A KAT2B KAT5 KAT8 KCNB1 KDM2B KDR KEAP1 KHDRBS1 KIF20B KIF4A KIT KL KLC2 KLF10 KLF4 KMT2A KPNA1 KPNA3 KPNA4 KPNA6 KPNB1 KRT8 L3MBTL2 LAS1L LASP1 LBR LCK LDB1 LDB2 LEF1 LEO1 LGALS1 LGALS3 LHX2 LHX9 LIG3 LIMK1 LIN54 LIN7C LIPC LMNA LMO2 LMX1B LPXN LRP5 LRP6 LRPPRC LRRK2 LUC7L MAD1L1 MAD2L1 MAD2L2 MAFB MAFK MAGED1 MAGI1 MAK16 MAP2K1 MAP2K2 MAP2K4 MAP2K7 MAP3K2 MAP3K7 MAPK1 MAPK14 MAPK3 MAPK8 MAPK9 MAPKAPK2 MAPT MARCKS MARK2 MATR3 MAX MBD3 MBP MC4R MCL1 MCM10 MCM2 MCM3 MCM4 MCM5 MCM6 MCM7 MDC1 MDM2 MDM4 MECP2 MED1 MED15 MED16 MED17 MED21 MED30 MED31 MEF2C MEIS1 MEIS2 MEN1 MEOX1 MEOX2 MIS12 MITF MIXL1 MKI67 MKS1 MLLT1 MLLT10 MLLT3 MMS19 MORF4L1 MPRIP MRE11 MSH2 MSH6 MSL1 MSX1 MSX2 MTA1 MTA2 MTF1 MTF2 MUSK MYB MYBBP1A MYBL2 MYC MYCBP2 MYCN MYD88 MYH10 MYH9 MYO6 MYO7A MYOCD MYOD1 MYOG MZF1 NAB2 NACA NACC1 NANOG NAP1L1 NAP1L2 NBN NBR1 NCAPD2 NCOA1 NCOA2 NCOA3 NCOA5 NCOA6 NCOR1 NCOR2 NDC80 NDE1 NDEL1 NDN NDUFA13 NEDD4 NEDD4L NEDD8 NEFH NEFL NEK2 NEK9 NEO1 NET1 NEUROD1 NFATC1 NFATC3 NFATC4 NFE2 NFE2L2 NFKB1 NFKB2 NFKBIA NFKBIZ NFYA NGFR NGLY1 NHERF1 NIFK NKRF NKX2-1 NKX2-2 NKX2-3 NKX2-5 NOC4L NOL10 NONO NOP14 NOS1 NOS2 NOTCH1 NOTCH4 NPHP1 NPHP4 NPHS1 NPM1 NPM3 NR0B1 NR0B2 NR1H3 NR1H4 NR1I2 NR2F6 NR3C1 NR4A1 NR5A1 NR5A2 NR6A1 NRIP1 NRIP2 NSD1 NSD2 NSMCE3 NUB1 NUCLEOLIN NUMB NUP107 NUP155 NUP188 NUP214 NUP62 NUP88 NUP93 NUP98 NXF1 NXT1 NXT2 OCLN OGT OLIG1 OLIG2 OTX2 PABPC1 PAFAH1B1 PAFAH1B2 PAK1 PAK2 PARK7 PARP1 PATJ PATZ1 PAWR PAX3 PAX6 PBRM1 PBX1 PBX2 PBX3 PBX4 PCBD1 PCBP1 PCBP2 PCDH15 PCGF2 PCGF6 PCM1 PCNA PDGFRB PDS5A PDX1 PDZK1 PER1 PFN1 PHB2 PHC1 PHC2 PHF10 PHF20 PIAS1 PIAS2 PIAS3 PIAS4 PIK3C2A PIK3R1 PIN1 PITX2 PKD1 PKD2 PKM PKNOX1 PLCB1 PLCG1 PLEKHO1 PLK1 PLRG1 PML POGZ POLD1 POLD3 POLH POLK POLR1A POLR1B POLR2A POLR2B POLR2C POLR2H POLR2I POLR3E POU2F1 POU4F2 POU5F1 POU6F1 PPARA PPARD PPARG PPARGC1A PPIE PPL PPP1CA PPP1CB PPP1CC PPP1R10 PPP1R12A PPP2CB PPP2R5A PPP5C PRC1 PRDM16 PRDX1 PRKAA1 PRKACA PRKACB PRKCB PRKCD PRKCZ PRKDC PRMT1 PRMT5 PRNP PRP4K PRPF19 PRPF40A PRPF6 PRPF8 PSEN1 PSEN2 PSMA1 PSMA2 PSMB5 PSMC1 PSMC2 PSMC3 PSMC4 PSMC5 PSME3 PSPC1 PTBP1 PTEN PTGES3 PTGIR PTK2B PURA PWP1 PWP2 PXN PYGO1 RAB3GAP1 RAC1 RAC2 RACGAP1 RACK1 RAD18 RAD21 RAD23B RAD50 RAD51 RAF1 RAG1 RAI14 RAN RANBP2 RANGAP1 RARA RARB RARG RASSF1 RB1 RBBP4 RBBP7 RBL1 RBL2 RBM14 RBM17 RBM19 RBM28 RBM39 RBM5 RBM8A RBMX RCOR1 RCOR2 RDX REL RELA RERE REST REV1 RFC1 RFC4 RFC5 RFPL4A RFX4 RFXANK RGS12 RGS7BP RGS9 RHEB RHOA RIF1 RIN1 RING1 RIPK1 RMI1 RNF10 RNF111 RNF14 RNF2 RNF4 ROR2 RORB RPA1 RPA2 RPA3 RPGRIP1L RPL10 RPL23 RPL3 RPL4 RPL5 RPL6 RPLP0 RPN2 RPS24 RPS25 RPS27 RPS3 RPS3A RPS6KA3 RPS6KA5 RPS7 RPS9 RPSA RRN3 RRP12 RRP1B RRP9 RSBN1 RTN4 RUNX1 RUNX1T1 RUNX2 RUVBL1 RUVBL2 RXRA RXRB RXRG RYBP RYK RYR2 SALL4 SAP30 SATB2 SCMH1 SEC13 SERBP1 SERTAD1 SERTAD2 SET SETDB1 SF1 SF3A1 SF3A2 SF3A3 SF3B1 SF3B2 SF3B3 SFN SFPQ SFRP1 SFRP2 SGF29 SGO2 SH2B1 SH3KBP1 SHC1 SHH SHOC2 SHPRH SIAH1 SIAH2 SIN3A SIN3B SIRT1 SIRT2 SIX1 SKIC8 SKIL SKP2 SLC2A1 SLC34A1 SLF1 SLTM SMAD1 SMAD2 SMAD3 SMAD4 SMAD5 SMAD7 SMARCA1 SMARCA2 SMARCA4 SMARCB1 SMARCC1 SMARCC2 SMARCD1 SMARCD3 SMARCE1 SMC1A SMC3 SMC4 SMC5 SMC6 SMCHD1 SMN1 SMURF1 SNAI1 SNAP23 SND1 SNRNP70 SNRPB SNRPC SNRPD1 SNRPD2 SNRPD3 SNTB2 SNW1 SOCS1 SOCS6 SOCS7 SOD1 SORBS2 SOS1 SOX10 SOX15 SOX2 SOX6 SOX8 SOX9 SP1 SP2 SP3 SP7 SPAG5 SPI1 SPOP SQSTM1 SREBF1 SRF SRP68 SRP72 SRRM1 SRY SSB SSBP2 SSBP3 SSRP1 STAG2 STAM2 STAT1 STAT2 STAT3 STAT5A STAT5B STAT6 STIP1 STK38 STK4 STRAP STUB1 STX1A SUB1 SUDS3 SUFU SUMO1 SUMO2 SUMO3 SUPT16H SUPT5H SUPT6H SUZ12 SVIL SYCP2 SYK SYMPK SYNCRIP TACC2 TAF1 TAF13 TAF15 TAF1B TAL1 TARDBP TBL1XR1 TBL3 TBP TBX1 TBX21 TBX6 TCERG1 TCF12 TCF21 TCF3 TCF4 TCF7L1 TCF7L2 TCP1 TDG TEAD1 TEK TENT2 TERF1 TERF2 TET1 TET2 TFDP1 TFDP2 TFIP11 TGFB1I1 TGFBR1 THOC5 THRA THRAP3 THRB THY1 TIAL1 TIAM1 TIMELESS TIMM50 TIPIN TLE1 TLE4 TLE5 TLN1 TLR4 TLX1 TLX3 TMF1 TMOD3 TMPO TNF TNFAIP3 TNFRSF11A TNFRSF1A TNPO1 TOP1 TOP2A TOP2B TOP3A TOX3 TP53 TP53BP1 TPR TPX2 TRAF2 TRAF4 TRAF6 TRIM11 TRIM24 TRIM25 TRIM27 TRIM28 TRIM33 TRIM35 TRIM63 TRIM69 TRIP12 TRIP13 TRPC4 TRPS1 TRRAP TSC1 TSC22D3 TSEN15 TSG101 TSR1 TUBA1A TUBA4A TUBB TUBG1 TUBGCP2 UBA2 UBC UBE2C UBE2E1 UBE2E3 UBE2I UBE2L3 UBE2N UBE2W UBE4B UBP1 UBQLN1 UBQLN2 UBR5 UBTF UCHL1 UFD1 UHRF1 UIMC1 UPF1 USF1 USP2 USP7 USP8 VAMP2 VANGL2 VAPA VAX2 VCP VDR VEZF1 VHL VIM VPS18 WAPL WAS WDR12 WDR18 WDR3 WDR33 WDR5 WIZ WNT7B WWP2 WWTR1 XAB2 XIAP XPO1 XPO4 XRCC1 XRCC5 XRCC6 YAP1 YBX1 YWHAB YWHAE YWHAZ YY1 ZAP70 ZBTB16 ZBTB3 ZBTB33 ZBTB9 ZCCHC8 ZFP42 ZFPM1 ZIC2 ZMYM2 ZNF219 ZNF292 ZSCAN2 ZWINT
